Paper: PMC9851298
Gene lists read by software from the paper's tables and supplementary files (Rummagene). Names were converted to human gene symbols, whatever the organism studied; row order is not kept.

Column: supplementary_bbac556.docx-4-Gene1
Caption: cells from GSE136103. Brief introductions to and sources of all datasets are listed in **Supplementary Table S1**  Click here for additional data file
Genes (15): RASGRP3 CDH5 CXCL12 ACTC1 LPL EFNA1 CER1 CYP26A1 NFIC ERBB4 ERBB2 ATP2B4 DCN PHC1 CDH13

Column: supplementary_bbac556.docx-4-Gene2
Caption: cells from GSE136103. Brief introductions to and sources of all datasets are listed in **Supplementary Table S1**  Click here for additional data file
Genes (14): RASAL2 MED21 CDH5 RRAS2 TRDN WNT5B CXCR4 ERBB4 CYP2S1 INSR CTNNAL1 SDC1 POLR3G PHC2

Column: supplementary_bbac556.docx-4-Gene1_1
Caption: cells from GSE136103. Brief introductions to and sources of all datasets are listed in **Supplementary Table S1**  Click here for additional data file
Genes (14): EIF4A3 POLR3G EIF3B AURKB RPS4Y1 B3GNT7 FGF12 CCND2 CAMK2D CA2 EFNA5 ETF1 GSPT2 CASC3

Column: supplementary_bbac556.docx-4-Gene2_1
Caption: cells from GSE136103. Brief introductions to and sources of all datasets are listed in **Supplementary Table S1**  Click here for additional data file
Genes (12): UPF3B RPS4Y1 PDGFRA LUM COL6A3 SNAPC3 VIM POLR3GL COL3A1 CDKN1A GRIA4 SEC11C

Column: supplementary_bbac556.docx-4-Gene1_2
Caption: cells from GSE136103. Brief introductions to and sources of all datasets are listed in **Supplementary Table S1**  Click here for additional data file
Genes (15): EGLN3 FOS FOXO1 COL2A1 COL3A1 CD44 ANXA1 GNG11 DUSP6 FZD7 EPAS1 DUSP5 CAV1 GUCY1A1 CCND1

Column: supplementary_bbac556.docx-4-Gene2_2
Caption: cells from GSE136103. Brief introductions to and sources of all datasets are listed in **Supplementary Table S1**  Click here for additional data file
Genes (11): EPAS1 FZD5 GNG11 POLR3G MAPK10 PLCB1 COL2A1 SDC1 PLOD2 THRB SOX2
